Paper: PMC9038944
Gene lists read by software from the paper's tables and supplementary files (Rummagene). Names were converted to human gene symbols, whatever the organism studied; row order is not kept.

Column: main.nxml--Spot_name
Caption: band intensities of TTR, Fig. 7 reveals decreased protein band intensities of IGKC, and **Table 2**  Synovial fluid protein names confirmed by mass spectrometryAPOA1MMP9IGKCHPTTTRMATN1C5SERPIN
Genes (6): TTR, APOA1, MATN1, C5, MMP9, MRS2
